Paper: PMC4627912
Source: Rummagene, which extracts columns of genes from supplementary tables. Genes are given as human symbols even where the study used another organism, and not in the table's order.

Column: peerj-03-1350-s004.docx-0-Receptor
Caption: Raw data—Relative expression of mRNA for kainate glutamate receptor subunits  Click here for additional data file
Genes (5): GRIK1, GRIK2, GRIK3, GRIK4, GRIK5
